Source: Rummagene, which extracts columns of genes from supplementary tables. Genes are given as human symbols even where the study used another organism, and not in the table's order.

Genes (15): BTNL2 C6orf15 HLA-A HLA-C HLA-DPA1 HLA-DQA1 HLA-DQA2 HLA-DQB1 HLA-DRA NOTCH4 OR2W1 RPP21 TAP2 TNF TSBP1
Column: JOIM-289-662-s001.docx-2-Closest_gene_TSSd
Caption: Genome‐wide search for genes affecting the age at diagnosis of type 1 diabetes  Click here for additional data file

Genes (6): HLA-B POU5F1 RPP21 TAP2 TNF TSBP1
Column: JOIM-289-662-s001.docx-2-In_genee
Caption: Genome‐wide search for genes affecting the age at diagnosis of type 1 diabetes  Click here for additional data file

Genes (33): AFF3 BACH2 BCAR1 CCR5 CCR7 CD226 CD69 CTLA4 CTSH DEXI FUT2 GLIS3 GPR183 ICOSLG IFIH1 IKZF1 IKZF4 IL10 IL27 IL2RA IL7R INS PGM1 PRKCQ PTPN2 PTPN22 RASGRP1 RGS1 SH2B3 TAGAP TNFAIP3 TYK2 UBASH3A
Column: JOIM-289-662-s001.docx-4-Gene_locus_in_the_T1D_GWAS_paper
Caption: Genome‐wide search for genes affecting the age at diagnosis of type 1 diabetes  Click here for additional data file

Genes (6): CTSH GLIS3 IL10 IL2 IL2RA RNLS
Column: JOIM-289-662-s001.docx-5-Gene_s
Caption: Genome‐wide search for genes affecting the age at diagnosis of type 1 diabetes  Click here for additional data file

Genes (8): GSDMB HLA-G IKZF3 LST1 MICA ORMDL3 PHF20L1 ZPBP2
Column: JOIM-289-662-s001.docx-9-gene
Caption: Genome‐wide search for genes affecting the age at diagnosis of type 1 diabetes  Click here for additional data file

Genes (10): APOM C4A C4B CLIC1 CYP21A2 HLA-DQA1 HLA-DQA2 HLA-DQB1 HLA-DQB2 MSH5
Column: JOIM-289-662-s001.docx-10-gene
Caption: Genome‐wide search for genes affecting the age at diagnosis of type 1 diabetes  Click here for additional data file

Paper: PMC8247053
